Paper: PMC9908882 (part 2 of 2)
Source: Rummagene, which extracts columns of genes from supplementary tables. Genes are given as human symbols even where the study used another organism, and not in the table's order.

Column: 41467_2023_36122_MOESM6_ESM.xlsx-Class_I_proteins-Gene_names
Caption: regulation is fundamental to undertaking hypothesis-driven studies and tailoring targeting strategies, we categorized the **3**  Supplementary Data file 3
Genes (1220): A2M, A4GALT, AADAT, ABCA12, ABCA5, ABCA6, ABCC2, ABCF3, ABHD12, ABHD14A-ACY1, ABHD4, ABLIM2, ABT1, ACACA, ACAD11, ACKR3, ACP2, ACSL1, ACSL5, ADAM19, ADCY7, ADK, ADRM1, AFAP1L2, AFF1, AGFG2, AGO1, AGPAT4, AGPAT5, AGPS, AGTRAP, AKAP1, ALDH3A1, ALPG, AMOTL1, ANGEL2, ANGPTL4, ANO9, ANTXR2, ANXA8, ANXA8L1, AP1G2, APIP, APLP2, APOOL, APPL2, ARB2A, ARHGAP26, ARHGAP32, ARHGAP39, ARHGEF10, ARID4B, ARL15, ARL6IP5, ARMC10, ARSA, ARSB, ARSK, ASS1, ATAD2, ATAD3B, ATE1, ATF6, ATG12, ATL1, ATP11A, ATP11B, ATP13A2, ATP1A1, ATP1B1, ATP1B3, ATP2C1, ATP6V0A4, ATP9A, ATRAID, ATXN3, AURKB, AVL9, AZGP1, B3GALNT2, B3GLCT, B4GALT4, BAX, BBOX1, BBX, BCAP29, BCL2L1, BCL2L2, BCL6, BCLAF3, BET1, BICD1, BIRC5, BLZF1, BMAL1, BMPR2, BOD1, BOLA1, BRIX1, BSDC1, BTN2A1, BTN3A2, BYSL, BZW2, C11orf98, C12orf75, C15orf61, C19orf53, C1GALT1C1, C1R, C1RL, C1S, C1orf210, C2CD5, C2orf69, C4B, C5orf15, C6orf136, C6orf89, C8orf33, CA12, CA2, CACHD1, CADM4, CALD1, CALU, CAMK2D, CAMSAP3, CANT1, CASC3, CASP4, CASP6, CASZ1, CAVIN3, CBLL2, CBX4, CCDC43, CCDC59, CCDC71L, CCDC80, CCDC86, CCDC88A, CCDC9B, CCN1, CCPG1, CD40, CD55, CD82, CDC26, CDC42BPA, CDCA3, CDH2, CDH3, CDH4, CEBPB, CENPF, CEP131, CES2, CFB, CGGBP1, CHMP1A, CHMP1B, CHPF, CHPF2, CHST14, CHST15, CHST2, CHSY1, CHTOP, CISD1, CISD3, CLCC1, CLCN5, CLDN1, CLMN, CLN5, CLP1, CLU, CLUH, CMSS1, CMTR1, CNBP, CNEP1R1, CNNM2, CNNM4, CNOT10, CNPY3, CNPY4, CNTNAP1, COA4, COA7, COG3, COL4A2, COL6A1, COL8A1, COMMD8, COMTD1, COPS2, COQ3, COQ8A, COQ9, COX4I1, COX6A1, COX6C, COX7A2L, COX7B, COX8A, COXFA4, COXFA4L3, CP, CPAP, CPNE2, CPPED1, CPT2, CREBBP, CRIM1, CRLF1, CRLS1, CROT, CRYBG2, CTDSPL, CTSF, CTSO, CWC15, CWF19L1, CXADR, CYB561D2, CYB5R1, CYBC1, CYBRD1, CYC1, CYLD, CYP2U1, CYSTM1, DCAF13, DCAKD, DCBLD2, DCUN1D3, DCUN1D5, DDX17, DDX18, DDX20, DDX39A, DDX52, DDX56, DDX60L, DENND2B, DGKE, DHRS13, DHRSX, DIP2B, DIPK1A, DIXDC1, DKK1, DLG5, DLGAP4, DMD, DNAH5, DNAJB4, DNAJC13, DNAJC21, DNLZ, DNMT1, DNPEP, DOCK7, DPY19L4, DRG1, DUOX1, DUS3L, DUSP12, DYNLL2, DYSF, E2F4, EEF1E1, EFR3A, EHHADH, EIF2B5, EIF2D, ELMOD2, ELP3, EMB, EMG1, EML2, EML4, ENAH, ENG, ENTPD4, EOGT, EPHB3, EPHX4, ERAP1, ERAP2, ERGIC2, ERLEC1, ERO1B, ESRP2, EXOC6, EXOSC7, EXT1, FAABTP, FAAH2, FABP5, FADS2, FAHD1, FAM162A, FAM169A, FAM185A, FAM241A, FAM241B, FAP, FASTKD1, FASTKD4, FBL, FBN2, FBXO45, FERMT2, FGFBP1, FILIP1L, FKBP10, FKBP7, FKBP9, FKRP, FLNA, FMNL1, FMNL2, FMO4, FN1, FNDC3B, FSTL1, FURIN, FUT8, FXR2, FXYD3, FYCO1, FZD2, GALE, GALNS, GALNT1, GALNT10, GALNT11, GALNT2, GALNT7, GEMIN4, GEMIN5, GGH, GHITM, GIT1, GLIPR1, GLT8D1, GMPS, GNG4, GNL2, GOLGA5, GOLIM4, GOPC, GPAM, GPAT4, GPATCH4, GPD1L, GPHN, GPHRB, GPNMB, GPR107, GPR137B, GPR155, GPR180, GPRIN1, GPX8, GRAMD1A, GRAMD1C, GRAMD4, GRPEL2, GSR, GTF2A1, GTF2A2, GTF2H1, GTF3C2, GTPBP1, GTPBP6, H2AX, H2BC15, HACD2, HAX1, HBS1L, HDAC7, HDDC2, HEATR1, HECTD3, HEG1, HELZ2, HERPUD1, HERPUD2, HHAT, HINT3, HIP1, HK1, HK2, HMGN3, HNRNPH2, HOOK1, HOOK2, HOXA5, HPX, HS2ST1, HSD11B2, HSD17B11, HSD17B2, HSD17B6, HSPA4L, HYCC2, HYI, IDI1, IFI16, IFIT5, IFNGR1, IGF1R, IGF2R, IGFL1, IGSF3, IMMT, IMP3, IMP4, IMPDH2, INAVA, INCENP, ING1, INPP5A, INSIG2, INTS10, IPO5, IQGAP2, IRF2BP2, ISCU, ISOC2, ITFG1, ITGA6, ITGB3, ITGB5, ITGB6, ITIH4, ITPKB, JAG2, JAK1, JPH1, JPH2, JUND, KANK4, KATNAL2, KBTBD6, KCNIP3, KCNJ15, KCTD10, KCTD3, KDM3B, KHDC4, KHDRBS3, KIAA0319L, KIAA1191, KIAA1755, KIF13A, KIF1C, KIF20A, KIF23, KIF2A, KIF3A, KIFBP, KLC4, KLHL34, KLHL7, KLK10, KLK14, KLK7, KLK8, KMO, KPNA6, KRI1, L3MBTL3, LACTB, LARP1, LARP1B, LCN2, LCP1, LDAF1, LDLRAD3, LEPROT, LGALS9, LHFPL2, LIMA1, LIPA, LMBR1, LMF1, LOX, LOXL2, LPCAT2, LPGAT1, LPIN1, LRP10, LRP11, LRP8, LRRC8E, LSM14A, LSM14B, LSM4, LTBP2, LTBP3, LY6K, LYAR, LYRM4, MACC1, MACROD1, MACROH2A2, MAFB, MAFK, MAN1A2, MAN1B1, MAOA, MAP3K20, MAP7D3, MARCKSL1, MARK3, MARS2, MBOAT1, MBOAT2, MBOAT7, MBTPS1, MBTPS2, MCAM, MCAT, MCM3, MCM4, MCM5, MCOLN1, MCUB, MDK, MDN1, MED12, MELTF, MESD, METTL9, MFSD1, MGAT2, MGAT4B, MICA, MICAL3, MICOS13, MIDEAS, MIEF1, MKI67, MKKS, MMP14, MMP2, MMP9, MMUT, MORC3, MOSPD2, MPC1, MPDZ, MPP7, MPPE1, MPV17, MPV17L2, MPZL1, MR1, MRM1, MRM2, MRM3, MRPS25, MSL1, MSRB2, MSRB3, MT-CO2, MTA3, MTFR1L, MTHFD2, MTHFS, MTMR6, MTNAP1, MTPAP, MTRF1, MTRF1L, MUC21, MVB12A, MVK, MXRA7, MYBBP1A, MYCBP2, MYDGF, MYO19, MYORG, MZT2B, NARS2, NAV1, NAXE, NBN, NBPF14, NCKIPSD, NDC1, NDST1, NDUFA10, NDUFA11, NDUFA13, NDUFA7, NDUFA9, NDUFAF4, NDUFB1, NDUFB2, NDUFB4, NDUFB7, NDUFB8, NDUFB9, NDUFS1, NDUFS3, NDUFS4, NDUFS8, NECAP1, NEU1, NEXN, NF2, NFIC, NFKBIL1, NFRKB, NFU1, NGDN, NHERF1, NHLRC3, NHP2, NIPAL3, NIPSNAP2, NLRX1, NME3, NME6, NME7, NOB1, NOL10, NOL11, NOL12, NOL3, NOL6, NOM1, NOMO2, NOP10, NOP16, NOP2, NOP53, NOP56, NOTCH1, NOTCH3, NOVA2, NR2F2, NRCAM, NRDC, NT5C2, NT5DC2, NUP160, NUP35, NUP50, NUP62, OAS1, OBSL1, OCRL, OGA, OGFOD3, OGFR, OGFRL1, OLFM4, ORAI1, ORC1, OSBPL2, OSBPL6, OXNAD1, P3H1, P4HA2, PABPC4, PACC1, PADI2, PAICS, PAIP1, PAK1IP1, PAK6, PALLD, PAQR7, PARK7, PARP9, PARVA, PBXIP1, PC, PCDH7, PCDH9, PCDHB3, PCYT2, PDCD4, PDCL3, PDE4D, PDE4DIP, PDIA5, PDK1, PDLIM7, PDPN, PDSS2, PDZD8, PDZK1IP1, PEAK1, PECR, PEDS1, PELP1, PEMT, PER1, PES1, PET100, PEX5, PGAM5, PGAP2, PGBD5, PHAX, PHB1, PHB2, PHF20L1, PHF21A, PHGDH, PHLDA2, PI3, PIGB, PIGG, PIGM, PIGQ, PIGS, PIGT, PIGX, PIK3IP1, PIK3R1, PIK3R4, PIP5K1A, PLA2G4A, PLAA, PLD3, PLD5, PLD6, PLEK2, PLEKHA2, PLEKHG1, PLGRKT, PLOD1, PLOD2, PLPP1, PLPP2, PLS1, PLXDC2, PLXNA3, PMEPA1, PMM2, PNO1, PNPLA4, POC1B-GALNT4, PODXL, POF1B, POFUT2, POLD1, POLDIP2, POLG2, POLR1A, POLR1B, POLR1E, POLR1H, POLRMT, POMGNT2, POP7, POU2F1, PPAN-P2RY11, PPDPF, PPIL1, PPP1R10, PPP2R3A, PPP2R5D, PPP4R3A, PPP6C, PPP6R1, PQBP1, PRAF2, PREPL, PRKACA, PRKCE, PRODH, PRPS2, PRRG1, PRRG4, PRXL2A, PSAT1, PSME3IP1, PSME4, PTDSS1, PTDSS2, PTGES, PTGS2, PTK2, PTPN18, PTPN9, PTPRM, PTPRU, PTTG1IP, PUM2, PUS1, PZP, QRSL1, QTRT1, RAB11A, RAB11FIP2, RAB27B, RAB29, RAB31, RAB38, RAB4B, RAB6B, RABAC1, RACGAP1, RAD23A, RAI14, RALGAPA2, RAP2A, RASA2, RASSF3, RASSF7, RBCK1, RBFOX2, RBM19, RBM22, RBM47, RBM4B, RBM6, RBMS1, RBMS2, RCBTB1, RCL1, RDH10, RDH16, REG1A, REPIN1, REXO4, RFC2, RFC5, RGS19, RHBDF1, RHBDL2, RHOA, RHOB, RIGI, RIN1, RIOX1, RIOX2, RMC1, RMP64, RNASET2, RNF114, RNF139, RNF149, RNF20, ROS1, RP9, RPF2, RPIA, RPL22L1, RPL27, RPL34, RPL37, RPL7L1, RPP40, RPS29, RPS6KA1, RPS8, RPUSD4, RRP1, RRP12, RRP15, RRP8, RRP9, RRS1, RTN1, RTN2, RTN4, S100A7, S100A8, S100A9, S100P, SAAL1, SAMD1, SAMD9L, SARAF, SAXO6, SCD, SCD5, SCO2, SCRN1, SCYL3, SDC2, SDHC, SEC11C, SEC14L2, SELENOM, SELENON, SENP1, SENP5, SERINC5, SERPINB13, SERPINB2, SERPINB3, SERPINE1, SERPINH1, SETD3, SFT2D3, SGMS1, SGPL1, SH3PXD2B, SHOC2, SHROOM2, SIAE, SIDT2, SIGIRR, SIGMAR1, SIRT2, SLAMF7, SLC15A4, SLC16A7, SLC17A5, SLC20A1, SLC25A1, SLC25A12, SLC25A22, SLC25A23, SLC25A30, SLC25A32, SLC25A6, SLC26A2, SLC27A3, SLC27A6, SLC29A3, SLC2A1, SLC2A5, SLC35A5, SLC35F6, SLC37A1, SLC38A10, SLC38A2, SLC38A7, SLC38A9, SLC39A9, SLC43A3, SLC44A2, SLC46A3, SLC49A4, SLC61A1, SLC67A1, SLC6A14, SLC6A8, SLC6A9, SLC75A1, SLC7A2, SLC7A5, SLC9A6, SLC9A9, SLC9D1, SLFN5, SLPI, SMAD2, SMAD5, SMARCA1, SMARCA5, SMC4, SMIM20, SMIM26, SMPD1, SMTN, SMURF2, SMYD5, SNAI2, SNAP29, SNRPA, SNX14, SNX17, SNX18, SNX19, SNX8, SOAT1, SORCS3, SORL1, SOWAHB, SP110, SPARC, SPEG, SPIN1, SPOUT1, SPRR3, SRBD1, SREBF2, SRGAP2, SRRM1, SS18, ST6GAL1, STAG1, STARD7, STAU2, STEAP3, STEAP4, STING1, STK10, STK4, STMN1, STOML1, STOML2, STON2, STS, STX8, SUCO, SUMF1, SUN1, SUN2, SUOX, SUPT7L, SURF6, SUSD2, SYNPO, SYTL2, TACC2, TAGLN, TAMM41, TANC2, TBC1D17, TBC1D20, TBC1D24, TBC1D4, TBC1D8, TBP, TCEAL4, TCHP, TCTN3, TDRD7, TECR, TENT4B, TFAM, TFAP4, TFB2M, TFE3, TGFB1, TGFB2, TGFBI, TGFBR1, TGFBR2, TGFBR3, TGM1, TGM2, TGS1, THSD1, TIA1, TIMM21, TIMM22, TIMM44, TIMP2, TIMP3, TJAP1, TJP3, TK2, TLCD2, TLCD3A, TM7SF3, TMA16, TMED7, TMED9, TMEM161A, TMEM17, TMEM177, TMEM181, TMEM201, TMEM219, TMEM223, TMEM238, TMEM242, TMEM245, TMEM260, TMEM35B, TMEM38B, TMEM40, TMEM44, TMEM59, TMEM62, TMEM63A, TMEM63B, TMEM65, TMEM87B, TMEM9, TMEM97, TMLHE, TMOD2, TMTC1, TMTC3, TMUB2, TMX3, TNFRSF10A, TNFRSF10C, TNFSF10, TNK1, TNS3, TOM1L1, TOMM20, TOMM34, TOMM5, TOMM6, TOP2A, TOPBP1, TOR1A, TOR1B, TPCN1, TPD52, TPD52L1, TPM3, TPMT, TPRA1, TPST1, TPX2, TRAM2, TRAPPC14, TRAPPC8, TRIAP1, TRIM24, TRIM25, TRIM29, TRIO, TRIR, TRMT1L, TRMT61B, TRMU, TSFM, TSPAN3, TSPAN4, TSPAN6, TSTD1, TTC13, TTC19, TTYH3, TUBB2B, TUBGCP2, TUSC3, TWNK, TWSG1, TXNDC15, UBE2M, UBE2Z, UBIAD1, UBL3, UBR5, UBXN8, UGT1A6, UHRF1, UNC5B, UNK, UQCC1, UQCRC2, URB1, URB2, USF1, USP15, USP33, USP36, USP42, USP54, UTP11, UTP15, UTP25, UTP4, UTP6, VCAN, VEZT, VLDLR, VPS37C, VPS41, VPS45, VPS53, VRK2, VSIR, VSNL1, VSTM2L, WARS2, WBP2, WDR3, WDR36, WDR46, WDR74, WDR75, WDR76, WFS1, XAB2, XXYLT1, YIPF3, YIPF5, ZBTB11, ZBTB16, ZBTB38, ZBTB43, ZBTB7B, ZC3H3, ZDHHC17, ZDHHC20, ZDHHC21, ZDHHC24, ZDHHC7, ZFP36L2, ZFP64, ZMPSTE24, ZNF143, ZNF197, ZNF202, ZNF236, ZNF318, ZNF326, ZNF346, ZNF362, ZNF444, ZNF462, ZNF581, ZNF598, ZNF646, ZNF672, ZSWIM8

Column: 41467_2023_36122_MOESM6_ESM.xlsx-Class_II_proteins-Gene_names
Caption: regulation is fundamental to undertaking hypothesis-driven studies and tailoring targeting strategies, we categorized the **3**  Supplementary Data file 3
Genes (2043): AARS2, AASDHPPT, AASS, ABAT, ABCA2, ABCB10, ABCB7, ABCD3, ABCF1, ABCF2, ABHD10, ABHD11, ACAA2, ACADSB, ACADVL, ACAT1, ACAT2, ACBD5, ACIN1, ACLY, ACO2, ACOT1, ACOT7, ACOT8, ACSF2, ACTB, ACTC1, ACTG1, ACTN4, ACTR2, ACTR3, ACYP2, ADAM15, ADAR, ADD1, ADGRG2, ADH5, ADI1, ADNP, ADPGK, ADRB2, ADSS2, AFDN, AFF4, AFG3L2, AGAP3, AGFG1, AGK, AGL, AGO3, AHCTF1, AHCY, AHNAK, AHNAK2, AIFM1, AIFM2, AIMP1, AK2, AK3, AKAP13, AKAP8, AKR7A2, AKT2, ALDH16A1, ALDH1B1, ALDH1L2, ALDH4A1, ALDH5A1, ALDOA, ALDOC, ALG10, ALG6, ALKBH7, ALOX15B, AMFR, AMPD3, ANAPC7, ANKFY1, ANKIB1, ANKRD17, ANKRD50, ANKS1A, ANKZF1, ANXA1, ANXA11, ANXA2, ANXA3, ANXA4, ANXA5, ANXA6, ANXA9, AP1B1, AP1G1, AP1M1, AP1M2, AP2A2, AP2B1, AP2S1, AP3B1, AP3D1, AP3S1, AP4M1, APEX1, APH1A, APP, APTX, AQR, ARCN1, ARF1, ARF4, ARFGAP1, ARFGAP2, ARFGAP3, ARFIP2, ARHGAP1, ARHGAP17, ARHGAP21, ARHGAP23, ARHGAP35, ARHGDIB, ARHGEF1, ARHGEF18, ARHGEF40, ARHGEF5, ARL1, ARL5A, ARL8B, ARMC1, ARMC8, ARPC3, ARPC4-TTLL3, ARPP19, ARSD, ASL, ATAD1, ATF1, ATF7IP, ATG9A, ATL2, ATL3, ATP13A1, ATP13A3, ATP2A2, ATP5F1A, ATP5F1B, ATP5F1D, ATP5IF1, ATP5ME, ATP5PB, ATP5PD, ATP6AP1, ATP6AP2, ATP6V1A, ATP6V1B2, ATP6V1C1, ATP6V1F, ATP7A, ATRN, ATXN2L, AUP1, B4GALT1, BABAM2, BAD, BAG1, BAG3, BAIAP2L1, BAK1, BANP, BASP1, BAZ1A, BAZ2A, BCAR1, BCAS2, BCL11A, BCL2L13, BCL7A, BCL7B, BCL7C, BCLAF1, BCR, BCS1L, BICD2, BIN3, BLOC1S1, BLTP1, BLVRA, BMP2K, BNIP3, BOLA3, BORCS8, BPNT1, BPTF, BRD4, BRD8, BRI3, BRK1, BROX, BSG, BTBD9, BUB3, BUD13, C12orf57, C14orf93, C1GALT1, C1QBP, C2CD2L, C5orf24, C6orf120, C8orf82, CAB39, CAD, CALCOCO2, CALM2, CALML5, CALR, CAMLG, CAND1, CANX, CAP1, CAPG, CAPN1, CAPN2, CAPRIN1, CAPZA1, CAPZB, CARD6, CARS1, CASK, CASP14, CAT, CAV2, CAVIN1, CBL, CBR1, CBX1, CBX3, CBX5, CBX6, CCAR2, CCDC120, CCDC124, CCDC127, CCDC167, CCDC22, CCDC47, CCDC51, CCDC6, CCDC90B, CCDC93, CCDC97, CCN2, CCNL2, CCNT2, CCNY, CCT2, CCT6A, CCT7, CCT8, CD14, CD151, CD2AP, CD2BP2, CD44, CD47, CD58, CDC16, CDC23, CDC37, CDC42BPB, CDC42SE2, CDC50A, CDC5L, CDC73, CDH1, CDH13, CDIPT, CDK11B, CDK17, CDK18, CDK5, CDK5RAP1, CDK5RAP3, CDR2L, CDS1, CDS2, CDV3, CEBPD, CELF1, CELSR1, CELSR2, CEP170, CEP170B, CEP192, CEP250, CEP350, CERS2, CFAP20, CFL2, CGAS, CGN, CHAMP1, CHCHD2, CHCHD5, CHD2, CHD4, CHLSN, CHM, CHMP4B, CHORDC1, CHP1, CHRAC1, CIMAP1B, CKAP5, CLASP1, CLASP2, CLCA2, CLCN3, CLCN7, CLDN23, CLDN4, CLEC16A, CLIC1, CLIC4, CLINT1, CLIP1, CLN3, CLPP, CLPTM1, CLPTM1L, CLPX, CLTB, CLTC, CLYBL, CMAS, CMTM4, CNDP2, CNOT12, CNST, COA3, COBLL1, COG4, COL17A1, COLGALT1, COPA, COPE, COPG1, COPG2, COPS4, COPS6, COPS7B, COQ8B, CORO1A, CORO1B, CORO1C, CORO2B, CORO7-PAM16, COTL1, COX11, COX17, CPEB4, CPSF7, CRABP2, CRB3, CREG1, CRKL, CROCC, CRTAP, CRYAB, CS, CSE1L, CSF1, CSNK1E, CSNK1G2, CSNK2A2, CSTF1, CSTF2T, CTBP1, CTDNEP1, CTDSP1, CTNNA1, CTNNB1, CTNNBL1, CTPS2, CTSB, CTSC, CTSH, CTSV, CTTN, CTTNBP2NL, CUL3, CUL4A, CWC22, CWC25, CYB561, CYB5A, CYB5B, CYFIP1, CYFIP2, CYP51A1, CYRIB, DAD1, DAG1, DARS2, DAXX, DAZAP1, DBT, DCPH1, DCPS, DCTN2, DCTN4, DDA1, DDB1, DDHD2, DDRGK1, DDX1, DDX10, DDX21, DDX23, DDX28, DDX31, DDX39B, DDX41, DDX46, DDX6, DECR1, DECR2, DEK, DENND2C, DERA, DERL1, DES, DFFA, DGAT1, DGCR2, DGKA, DGKQ, DGLUCY, DHCR24, DHCR7, DHODH, DHRS3, DHRS7, DHRS7B, DHX30, DHX37, DHX8, DHX9, DIAPH1, DIDO1, DIPK2A, DIS3, DLD, DLG1, DLG3, DLST, DMAC2, DMAP1, DMWD, DNAJB9, DNAJC1, DNAJC15, DNAJC19, DNAJC8, DNASE1L1, DNM1L, DOCK1, DOP1B, DPM1, DPM3, DPP3, DPP7, DPY19L3, DPYSL2, DSP, DSTN, DTNB, DTNBP1, DUSP14, DUSP23, DUSP3, DUT, DYNC1H1, DYNC1I2, DYNC1LI1, DYNC1LI2, EBAG9, ECE1, ECH1, ECHDC1, ECI1, ECI2, EDC4, EDEM3, EDF1, EEA1, EEF1G, EFHD2, EFNA5, EFTUD2, EGFR, EHD4, EHMT1, EHMT2, EIF1AX, EIF2AK2, EIF2AK3, EIF2AK4, EIF2B2, EIF2S1, EIF2S2, EIF3A, EIF3B, EIF3C, EIF3E, EIF3F, EIF3G, EIF3H, EIF3I, EIF3K, EIF3L, EIF4A1, EIF4A3, EIF4G1, EIF4G2, EIF4G3, EIF4H, EIF5A, EIF5B, ELAC2, ELAVL1, ELF1, ELMO3, ELOA, ELOB, EMC1, EMC3, EMC6, EMC7, EMD, EMP3, ENDOG, ENY2, EPB41L1, EPB41L4A, EPB41L5, EPHB2, EPHB4, EPN1, EPN2, EPPK1, EPRS1, EPS15, EPS15L1, EPS8, EPS8L2, ERC1, ERGIC1, ERH, ERLIN1, ERLIN2, ERMP1, ERO1A, ERP29, ERP44, ESD, ETFB, ETFDH, ETFRF1, ETHE1, EVPL, EWSR1, EXOC1, EXOC2, EXOC4, EXOC5, EXOC6B, EXOG, EXOSC9, EZR, FADS1, FAM120A, FAM120C, FAM174A, FAM193A, FAM20B, FAM20C, FAM219B, FAM234A, FAM32A, FARSA, FARSB, FASTKD5, FAT1, FAU, FBLIM1, FBRSL1, FBXL18, FDPS, FDX2, FERMT1, FGD4, FGFR1OP2, FH, FHIP2A, FHL2, FHL3, FIG4, FIP1L1, FIS1, FKBP2, FKBP3, FKBP4, FKBP8, FLII, FLVCR1, FN3KRP, FNBP1L, FNBP4, FOLR1, FOXK2, FOXRED1, FRMD4B, FRMD5, FRS2, FRYL, FSCN1, FTSJ1, FUCA1, FUCA2, FUT3, FXN, FYTTD1, G3BP1, G3BP2, G6PD, GAA, GADD45GIP1, GAK, GALNT6, GAN, GANAB, GAPDH, GART, GATAD1, GATAD2B, GBA2, GBE1, GBF1, GCDH, GDAP1, GDI1, GDI2, GDPD1, GET3, GFM1, GFM2, GFOD1, GFPT1, GID8, GIGYF2, GIPC1, GLB1, GLG1, GLRX5, GLS, GLUD1, GLUL, GLYR1, GMPPB, GMPR2, GNA15, GNAI3, GNB4, GNPTG, GOLGA7, GOLGB1, GOLPH3, GORASP2, GOSR1, GPAA1, GPALPP1, GPATCH2, GPC6, GPKOW, GPR108, GPR87, GPRC5C, GPS1, GRB2, GRPEL1, GSPT1, GSS, GSTK1, GTF2H2C, GTF2H4, GTF2I, GTF3C1, GTF3C3, GTF3C4, GTF3C5, GTPBP2, GTPBP8, GUK1, GUSB, GYS1, H1-10, H1-4, H1-5, H2AC14, H3-3B, H4C1, HACL2, HARS1, HARS2, HCCS, HDAC3, HDGF, HDHD3, HEBP2, HECTD1, HEXB, HINT1, HINT2, HLA-E, HMGA1, HMGA2, HMGB1, HMGB2, HMGCL, HMGN1, HMGN4, HMOX1, HMOX2, HNRNPA0, HNRNPA1L2, HNRNPA2B1, HNRNPA3, HNRNPAB, HNRNPC, HNRNPD, HNRNPF, HNRNPH1, HNRNPH3, HNRNPK, HNRNPL, HNRNPM, HNRNPU, HNRNPUL1, HNRNPUL2, HP1BP3, HPS3, HPS6, HRAS, HSCB, HSD17B10, HSF1, HSP90AA1, HSP90AB1, HSPA13, HSPA5, HSPA6, HSPA8, HSPB1, HSPE1, HTATSF1, HTRA2, HUWE1, HYOU1, IARS1, IARS2, IBA57, ICAM1, IDE, IDH1, IDH2, IER3IP1, IFITM3, IGF2BP2, IGFBP7, IKBKG, IL18, ILF2, ILF3, IMMP1L, INO80, INO80C, INPP5K, INTS1, INTS11, INTS12, INTS3, INTS5, INTS6, INTS8, IPO7, IPO9, IQGAP1, IQSEC1, IRF2BP1, IRGQ, IST1, ITGB4, ITPKC, ITPR2, ITPR3, ITPRIP, ITSN2, IVD, JMJD1C, JTB, JUNB, JUP, KANK2, KARS1, KDM5A, KDM6A, KEAP1, KGD4, KHDRBS1, KHSRP, KIDINS220, KIF12, KIF1B, KIFC3, KIN, KLC1, KLC2, KLF4, KLF5, KMT2A, KMT2B, KPNA4, KRT18, KRT2, KRT5, KRT72, KRT77, KYNU, LACTB2, LAMB2, LAMB3, LAMC1, LANCL1, LAP3, LARP4, LAS1L, LASP1, LBR, LCLAT1, LDHA, LDHB, LEMD2, LENG8, LEO1, LETM1, LGALS1, LGALS3, LGALS3BP, LIN7C, LIPG, LLGL1, LMAN2, LMF2, LMNA, LMNB1, LMNB2, LMO7, LMTK2, LPAR2, LPCAT1, LPP, LRATD2, LRBA, LRCH4, LRRC1, LRRC8A, LRRFIP1, LSM2, LSM3, LSM6, LSM8, LSS, LTBP1, LTBR, LUC7L, LUC7L3, LUZP1, LYPLA2, LYPLAL1, MACROH2A1, MAEA, MAK16, MAL2, MALSU1, MAN2A1, MAN2A2, MAN2B1, MANBAL, MANEA, MAP1S, MAP2, MAP2K1, MAP2K3, MAP3K6, MAP7, MAP7D1, MAPK1, MAPK9, MAPKAPK5, MAPRE1, MAPRE2, MARCHF6, MARCKS, MARK1, MARVELD2, MAST4, MAT2B, MATR3, MAVS, MAX, MBD2, MBNL1, MBP, MCC, MCCC2, MCFD2, MCTS1, MDC1, MDH2, ME2, MEAF6, MEAK7, MECP2, MED1, MED18, MED24, MED28, MED4, MEN1, MEPCE, MET, METAP2, MFAP1, MFF, MFGE8, MGRN1, MGST1, MGST2, MIA3, MICAL2, MICU1, MIEF1, MIF, MIMS1, MINPP1, MIOS, MMAA, MMAB, MMGT1, MOGS, MON1B, MON2, MORC2, MPC2, MPDU1, MPRIP, MPST, MPZL2, MRE11, MREG, MROH1, MRPL12, MRPL14, MRPL15, MRPL19, MRPL2, MRPL21, MRPL22, MRPL37, MRPL39, MRPL40, MRPL43, MRPL46, MRPL48, MRPL49, MRPL50, MRPL52, MRPL55, MRPL58, MRPL9, MRPS11, MRPS14, MRPS15, MRPS16, MRPS22, MRPS23, MRPS26, MRPS28, MRPS33, MRPS34, MRPS9, MRRF, MSH2, MSLN, MST1R, MTA1, MTARC1, MTDH, MTM1, MTMR10, MTMR9, MTOR, MTPN, MTRES1, MUL1, MYH10, MYH14, MYH9, MYL12A, MYL6, MYL6B, MYO1C, MYO1D, MYO1E, MYO5B, MYO5C, MYO9B, MYOF, NAA10, NAA25, NAA50, NACA, NAGA, NANS, NAP1L4, NAPA, NAPB, NAPG, NAPRT, NASP, NAXD, NBAS, NBEAL2, NCBP1, NCBP3, NCOA5, NCSTN, NDE1, NDRG3, NDUFA2, NDUFA5, NDUFAB1, NECTIN1, NEDD8, NEO1, NFAT5, NFIA, NFIB, NFKB2, NFS1, NFYC, NGRN, NHERF2, NIBAN2, NIFK, NIN, NIPA1, NIPBL, NIPSNAP3A, NIT2, NKTR, NLE1, NME1-NME2, NME4, NMI, NNMT, NNT, NOC4L, NOL8, NOLC1, NOMO1, NONO, NOP9, NOSIP, NOTCH2, NPC1L1, NPC2, NPEPPS, NPM1, NR2C2, NRAS, NRF1, NRM, NSD3, NSDHL, NSF, NSFL1C, NSMCE1, NSMCE2, NSUN2, NT5C, NT5DC3, NUBP2, NUCB1, NUCKS1, NUCLEOLIN, NUDCD1, NUDT19, NUDT21, NUDT8, NUDT9, NUFIP2, NUP155, NUP188, NUP37, NUP43, NUP54, NUP85, NUP88, NUP93, NVL, NXF1, OAS2, OAS3, OAT, OCIAD1, ODF2, ODR4, OLA1, OPA3, OPTN, ORC2, OSBPL3, OSBPL5, OSBPL8, OSBPL9, OTUD4, OTUD7B, OXCT1, P4HB, PA2G4, PABPC1, PABPN1, PACSIN3, PAFAH1B1, PAFAH1B3, PALM2AKAP2, PARP14, PARP4, PATJ, PBRM1, PCBP1, PCCA, PCDH1, PCM1, PCMT1, PCNP, PCNT, PCYOX1, PDCD10, PDCD6IP, PDE7A, PDE8A, PDHB, PDIA3, PDIA6, PDLIM1, PDLIM4, PDLIM5, PDP1, PDPK1, PDPR, PDS5A, PDS5B, PDXDC1, PDXK, PDZD11, PEBP1, PEPD, PEX12, PEX13, PEX16, PFAS, PFKL, PFN1, PFN2, PGAM1, PGD, PGK1, PGLS, PGM3, PGP, PGRMC1, PHC2, PHF1, PHF14, PHF2, PHF3, PHF5A, PHIP, PHKB, PHLDB2, PI4K2A, PI4K2B, PI4KA, PIBF1, PIGA, PIGH, PIP4K2B, PISD, PITHD1, PITPNB, PITPNM3, PITRM1, PKM, PKP3, PLCD1, PLCH2, PLD1, PLEC, PLEKHA5, PLEKHA6, PLOD3, PLP2, PLPBP, PLPP6, PLS3, PLXNA1, PLXNB1, PLXNB2, PML, PNN, PNPLA6, PNPO, POGLUT1, POGZ, POLDIP3, POLE3, POLR1F, POLR2B, POLR2C, POLR2G, POLR3B, POLR3D, POP1, POR, PORCN, PPA1, PPCS, PPFIBP1, PPHLN1, PPIA, PPIB, PPIC, PPIE, PPIF, PPIH, PPIL2, PPIL3, PPIP5K2, PPM1G, PPME1, PPOX, PPP1CA, PPP1R12A, PPP1R13L, PPP1R16A, PPP1R21, PPP1R9B, PPP2CB, PPP2R5E, PPP6R2, PPTC7, PPWD1, PRDM10, PRDX1, PRDX2, PRDX5, PRKAB2, PRKAR1A, PRKAR2A, PRKCI, PRKRA, PRMT1, PROCR, PRORP, PRPF19, PRPF3, PRPF38A, PRPF4, PRPF40A, PRPSAP1, PRRC1, PRRC2A, PRRC2C, PRXL2B, PRXL2C, PSAP, PSEN2, PSMA1, PSMA2, PSMA5, PSMA7, PSMB1, PSMB4, PSMB6, PSMC1, PSMC4, PSMC6, PSMD1, PSMD10, PSMD11, PSMD13, PSMD14, PSMD3, PSMD5, PSMD7, PSME3, PSPC1, PTBP1, PTCD3, PTGES3, PTGFRN, PTGR3, PTK2B, PTK7, PTP4A1, PTP4A2, PTPMT1, PTPN1, PTPN13, PTPN23, PTPN6, PTPRA, PTRH1, PTRH2, PUF60, PURA, PVR, PXN, PYGB, PYGL, RAB10, RAB11B, RAB11FIP1, RAB12, RAB14, RAB1A, RAB1B, RAB22A, RAB27A, RAB2A, RAB30, RAB32, RAB33B, RAB34, RAB35, RAB3D, RAB3GAP1, RAB3GAP2, RAB4A, RAB5A, RAB5B, RAB5C, RAB5IF, RAB6C, RAB7A, RAB8A, RAB8B, RAB9A, RABGEF1, RABL3, RAC1, RACK1, RAD50, RALBP1, RALGAPB, RALY, RAMAC, RAN, RANBP10, RANBP2, RAP2B, RAP2C, RARS1, RASAL2, RAVER1, RB1CC1, RBBP4, RBBP6, RBBP7, RBM14, RBM17, RBM25, RBM26, RBM28, RBM3, RBM34, RBM42, RBM5, RBMS3, RBMX, RBMX2, RBMXL1, RC3H1, RCC1, RCC2, RCN2, RCOR3, RDH11, RDH14, REEP1, REEP5, RELCH, REPS1, RER1, RETREG2, RGS20, RHBDD1, RHBDF2, RICTOR, RIF1, RMDN1, RMDN3, RNASEH1, RNF121, RNF123, RNF169, RNF213, RNF214, RNPEP, RNPS1, RO60, ROBO1, ROCK2, ROR1, RPA1, RPAP3, RPF1, RPL10, RPL10A, RPL11, RPL12, RPL15, RPL18, RPL19, RPL23, RPL23A, RPL24, RPL26L1, RPL28, RPL29, RPL3, RPL30, RPL4, RPL5, RPL6, RPL7, RPL8, RPL9, RPLP0, RPLP1, RPLP2, RPN2, RPRD1A, RPRD2, RPS10, RPS11, RPS13, RPS14, RPS15, RPS15A, RPS16, RPS18, RPS19, RPS20, RPS21, RPS24, RPS25, RPS27A, RPS3, RPS3A, RPS4X, RPS6, RPS6KA3, RPS7, RPS9, RPSA, RRAGC, RRBP1, RREB1, RRP1B, RRP7A, RSL1D1, RSU1, RTCA, RTRAF, RUFY1, RUFY2, RYBP, S100A10, S100A16, SACK1H, SAFB, SAMD4B, SAMD9, SAP130, SAP18, SAP30BP, SAP30L, SARNP, SART1, SART3, SBDS, SCAF1, SCAF11, SCAMP2, SCAMP3, SCARB2, SCCPDH, SCEL, SCMH1, SCRIB, SDCBP, SDE2, SDF2, SDF2L1, SDF4, SDHA, SDHB, SEC16A, SEC23A, SEC23B, SEC24B, SEC31A, SEC61B, SEC61G, SEC62, SELENOF, SELENOH, SELENOK, SELENOS, SEMA3C, SEMA4B, SEMA4C, SEMA7A, SENP3, SEPHS1, SEPTIN10, SEPTIN11, SEPTIN9, SERBP1, SERPINB1, SERPINB5, SERPINB6, SET, SETD1B, SETD2, SF3A1, SF3A2, SF3A3, SF3B1, SF3B2, SF3B3, SF3B4, SF3B6, SFN, SFRP1, SFT2D2, SFXN1, SFXN3, SGF29, SGPP1, SGTA, SH3BP5L, SH3GL1, SH3GLB1, SH3KBP1, SHFL, SHMT2, SHROOM3, SHTN1, SIN3A, SIPA1, SIPA1L3, SIRPA, SIRT7, SKIC3, SKIC8, SLAIN2, SLC11A2, SLC12A2, SLC12A6, SLC15A2, SLC16A1, SLC16A2, SLC18B1, SLC1A3, SLC1A4, SLC1A5, SLC20A2, SLC22A4, SLC25A13, SLC25A20, SLC25A21, SLC25A24, SLC25A29, SLC25A3, SLC25A36, SLC25A40, SLC25A44, SLC25A51, SLC30A9, SLC33A1, SLC35A2, SLC35E1, SLC35F2, SLC39A1, SLC39A10, SLC39A6, SLC39A7, SLC3A2, SLC41A3, SLC4A2, SLC5A3, SLC67A2, SLC6A11, SLC7A1, SLC7A6, SLC9A8, SLK, SLMAP, SMARCA4, SMARCB1, SMARCD1, SMARCD2, SMCHD1, SMG1, SMG6, SMG9, SNAPIN, SND1, SNIP1, SNRNP200, SNRNP27, SNRPA1, SNRPB, SNRPB2, SNRPD1, SNRPD2, SNRPD3, SNRPE, SNRPF, SNRPG, SNTB2, SNW1, SNX1, SNX11, SNX12, SNX2, SNX3, SNX4, SNX9, SOD1, SON, SORT1, SOWAHC, SOX15, SP100, SP3, SPAG9, SPCS1, SPG11, SPG21, SPINT2, SPNS1, SPR, SPRR1A, SPTAN1, SPTBN1, SPTLC2, SQOR, SRGAP3, SRP14, SRP54, SRP68, SRP9, SRPK1, SRPK2, SRPRB, SRRM2, SRRT, SRSF1, SRSF10, SRSF2, SRSF3, SRSF5, SRSF7, SRSF8, SRSF9, SS18L1, SSBP1, SSH3, SSR1, SSR4, SSRP1, ST13, ST3GAL1, STAG2, STAM, STAM2, STARD3NL, STAT6, STBD1, STIM1, STIP1, STK25, STK38L, STK39, STRAP, STRN3, STT3A, STT3B, STUB1, STX12, STX18, STX3, STX5, STX6, STX7, STXBP3, STXBP5, SUB1, SUCLG1, SUGT1, SUMF2, SUMO1, SUMO2, SUPT20H, SUPT6H, SURF1, SURF4, SUSD5, SVIL, SWAP70, SYNCRIP, SYNGR2, SYPL1, SYS1, SYVN1, TACO1, TACSTD2, TADA3, TAF15, TAF6, TAF6L, TAOK2, TAPBPL, TARBP1, TARS1, TAX1BP3, TBL1XR1, TBL2, TCEAL3, TCF20, TCF25, TCHH, TCOF1, TDRD3, TENT2, TERF2IP, TES, TEX10, TFB1M, TFG, TFIP11, TGOLN2, THEM4, THNSL1, THOC1, THOC5, THOC6, THOP1, THUMPD1, TIAL1, TICRR, TIGAR, TIMM10, TIMM17A, TIMM50, TIMM8A, TINAGL1, TIPRL, TJP1, TJP2, TKT, TLK2, TLN1, TM9SF3, TM9SF4, TMA7, TMBIM1, TMBIM6, TMCC1, TMED1, TMED10, TMED3, TMED4, TMED5, TMED8, TMEM101, TMEM102, TMEM11, TMEM115, TMEM126A, TMEM126B, TMEM131, TMEM143, TMEM161B, TMEM214, TMEM33, TMEM39A, TMEM39B, TMEM43, TMEM51, TMEM70, TMEM9B, TMF1, TMOD3, TMPO, TMSB10, TMSB4X, TMUB1, TMX2, TNFRSF12A, TNRC6B, TOLLIP, TOM1, TOMM40L, TOP1, TOP3B, TOPORS, TOR1AIP1, TOR1AIP2, TOX4, TP53BP1, TP53I11, TP53I3, TP63, TPI1, TPM1, TPM4, TPP1, TPP2, TPR, TRA2A, TRA2B, TRADD, TRAF2, TRAF3, TRAM1, TRAPPC11, TRAPPC12, TRAPPC4, TRAPPC5, TRIM26, TRIM28, TRIM4, TRIM47, TRIM56, TRIOBP, TRIP10, TRIP12, TRIP6, TRMT61A, TRUB2, TSG101, TSKU, TSLIG2, TSPAN31, TST, TTC17, TUBA1C, TUBB, TUBB4A, TUBB6, TUBG1, TUBGCP3, TUFM, TUSC1, TUT4, TUT7, TWF1, TWF2, TXN2, TXNDC5, TXNL4A, TXNRD1, TYMP, U2AF1, U2AF2, U2SURP, UACA, UBA1, UBA2, UBA3, UBAC2, UBAP2, UBAP2L, UBB, UBE2D3, UBE2G2, UBE2J1, UBE2L3, UBE2N, UBE3C, UBL5, UBN1, UBQLN1, UBQLN4, UBTD2, UBTF, UBXN7, UCHL5, UFL1, UFM1, UGGT1, UGP2, UNG, UPF2, UQCC3, UQCRB, UQCRQ, USE1, USF2, USO1, USP14, USP39, USP40, USP46, USP6NL, USP7, USP9X, UTRN, UXS1, VAC14, VAMP7, VAPA, VAPB, VASP, VCP, VDAC1, VDAC2, VDAC3, VIM, VIRMA, VKORC1, VPS13C, VPS13D, VPS16, VPS26A, VPS28, VPS4A, VPS4B, VPS51, VTI1A, VWA5A, VWA8, WDFY1, WDFY2, WDR18, WDR20, WDR5, WDR7, WDR77, WDR81, WDR82, WDR91, WNK1, WTAP, WWP1, WWTR1, XPNPEP1, XPO1, XPO7, XPR1, XRCC1, XRN2, YAP1, YBX1, YBX3, YES1, YIF1A, YIF1B, YIPF1, YIPF4, YIPF6, YKT6, YTHDC1, YTHDF2, YWHAB, YWHAE, YWHAH, YWHAQ, YWHAZ, ZBTB7A, ZC2HC1A, ZC3H11A, ZC3H13, ZC3H15, ZC3H4, ZC3H7A, ZC3H7B, ZC3HAV1, ZC3HAV1L, ZCCHC7, ZDHHC6, ZFYVE1, ZFYVE26, ZFYVE9, ZHX1, ZKSCAN1, ZMAT3, ZMYND8, ZNF148, ZNF184, ZNF185, ZNF22, ZNF24, ZNF250, ZNF264, ZNF280C, ZNF609, ZNF629, ZNF638, ZNF644, ZNF687, ZNF689, ZNF800, ZNF830, ZNFX1, ZNRF2, ZW10

Column: 41467_2023_36122_MOESM8_ESM.xlsx-Subtype_TFs-Gene_names
Caption: After quality control, we retained 1913 single cells with a combined depth of 978**5**  Supplementary Data file 5
Genes (406): AEBP2, AHR, ARID5B, ARNT, ATF1, ATF2, ATF3, ATF4, ATF5, ATF6, ATF6B, ATF7, BACH1, BCL11A, BCL3, BCL6, BCLAF1, BDP1, BHLHE40, BHLHE41, BMAL1, BMAL2, BPTF, BRCA1, BRF1, BRF2, CBFB, CCNT2, CEBPA, CEBPB, CEBPD, CEBPG, CEBPZ, CHD1, CHD2, CIC, CLOCK, CNOT3, CPSF4, CREB1, CREB3, CREB3L2, CREB3L4, CREBL2, CREM, CTCF, CUX1, CUX2, DBP, DDIT3, DEAF1, DLX4, E2F3, E2F4, E2F7, E4F1, EGR1, EGR2, EGR3, EGR4, EHF, ELF1, ELF2, ELF3, ELF4, ELK1, ELK3, ELK4, ENO1, EP300, EPAS1, ESRRA, ETS1, ETS2, ETV6, EXOSC3, EZH2, FOS, FOSB, FOSL1, FOSL2, FOXA1, FOXC1, FOXD1, FOXF2, FOXJ2, FOXJ3, FOXK1, FOXK2, FOXN2, FOXN3, FOXO1, FOXO3, FOXO4, FOXP1, FOXQ1, GABPA, GABPB1, GATA3, GATA6, GLI3, GLIS2, GMEB1, GMEB2, GOT1, GRHL3, GTF2B, GTF2F1, GTF3C2, HCFC1, HDAC1, HDAC2, HDAC6, HES1, HES2, HES4, HIF1A, HINFP, HIVEP1, HIVEP2, HMBOX1, HMGA1, HMGB2, HMGN3, HOXA10, HOXA3, HOXA4, HOXA5, HOXC13, HOXC6, HOXC9, HSF1, HTATIP2, ID1, ID2, IKZF2, ING4, IRF1, IRF2, IRF3, IRF5, IRF6, IRF7, IRF9, IRX3, IRX5, JUN, JUNB, JUND, KAT2A, KDM4B, KDM5A, KDM5B, KLF10, KLF11, KLF12, KLF13, KLF16, KLF3, KLF4, KLF5, KLF6, KLF7, KLF8, KLF9, LMO2, LRRFIP1, MAF, MAFB, MAFF, MAFG, MAFK, MAX, MAZ, MBD1, MBD4, MECOM, MECP2, MEF2A, MEF2D, MEIS1, MEIS2, METTL14, MIOS, MITF, MLX, MNT, MSX1, MSX2, MTA3, MXD1, MXD3, MXD4, MXI1, MYBL2, MYC, MYPOP, MZF1, NCOR1, NF1, NFATC3, NFE2L1, NFE2L2, NFIA, NFIB, NFIC, NFIL3, NFKB1, NFKB2, NFYA, NFYB, NFYC, NNT, NPDC1, NR1H2, NR2C1, NR2C2, NR2F2, NR2F6, NR3C1, NR4A1, NRF1, NUAK1, OVOL2, PATZ1, PAX9, PBX1, PBX3, PHF8, PITX1, PKNOX1, PML, POLE3, POLE4, POLI, POLR2A, POLR3A, POLR3G, POU2F1, PPARA, PPARD, PRDM1, RAD21, RARA, RARG, RB1, RBBP5, RBPJ, RCOR1, REL, RELA, RELB, REST, RFX1, RFX2, RFX3, RFX5, RFX7, RFXANK, RREB1, RUNX1, RXRA, RXRB, SAP30, SETDB1, SF1, SIN3A, SIX5, SMAD1, SMAD5, SMARCA4, SMARCB1, SMARCC1, SMARCC2, SMC3, SOX12, SOX13, SOX15, SOX4, SOX6, SOX7, SOX9, SP1, SP100, SP2, SP3, SP6, SREBF1, SREBF2, SRF, STAT1, STAT2, STAT3, STAT5A, STAT5B, STAT6, SUZ12, TAF1, TAF7, TBL1XR1, TBP, TBPL1, TCF12, TCF3, TCF4, TCF7L2, TCFL5, TEAD1, TEAD2, TEAD3, TFAP2A, TFAP2C, TFCP2L1, TFDP1, TFDP2, TFE3, TFEB, TGIF1, TGIF2, THAP1, THAP11, TP53, TP63, TRIM28, TRPS1, TWIST2, UBTF, UQCRB, USF1, USF2, VDR, VEZF1, WRNIP1, XBP1, XRCC4, YBX1, YY1, ZBTB11, ZBTB17, ZBTB2, ZBTB24, ZBTB33, ZBTB45, ZBTB7A, ZBTB7B, ZC3H11A, ZEB1, ZFP64, ZFX, ZHX1, ZIC2, ZMIZ1, ZNF100, ZNF124, ZNF133, ZNF143, ZNF148, ZNF189, ZNF195, ZNF217, ZNF227, ZNF23, ZNF236, ZNF248, ZNF264, ZNF266, ZNF274, ZNF281, ZNF300, ZNF319, ZNF335, ZNF33B, ZNF35, ZNF358, ZNF362, ZNF37A, ZNF384, ZNF398, ZNF430, ZNF436, ZNF467, ZNF48, ZNF513, ZNF544, ZNF548, ZNF567, ZNF579, ZNF581, ZNF587, ZNF611, ZNF672, ZNF692, ZNF704, ZNF71, ZNF718, ZNF740, ZNF75A, ZNF75D, ZNF76, ZNF766, ZNF768, ZNF805, ZNF85, ZNF875, ZNF91, ZSCAN30
